Gene lists read by software from the paper's tables and supplementary files (Rummagene). Names were converted to human gene symbols, whatever the organism studied; row order is not kept.

Genes (33): ABO, ADAMTS7, ADTRP, ANKS1A, APOB, ATP2B1, BCAP29, CXCL12, EDNRA, FLT1, GUCY1A1, HDAC9, HHIPL1, IL6R, JCAD, KCNK5, LDLR, LIPA, LPA, LPL, MIA3, MRAS, PCSK9, PDGFD, PHACTR1, PLG, PLPP3, SH2B3, SORT1, TCF21, TRIB1, WDR12, ZC3HC1
Column: v1.xml-Table_1-Gene_s

Paper: PMC3881185
